Paper: PMC7782731
Source: Rummagene, which extracts columns of genes from supplementary tables. Genes are given as human symbols even where the study used another organism, and not in the table's order.

Column: 41467_2020_20385_MOESM3_ESM.xlsx-Fig_1g-; 41467_2020_20385_MOESM3_ESM.xlsx-Fig_1h-Alpha_DEGs
Genes (349): ABCB9, ABHD12, ABHD16A, ABHD17C, ABHD8, ABTB1, ACTR2, ADSS1, ALDH2, ALPK2, ANKRD46, ANP32E, ANXA11, AOC1, AP5B1, APOE, APPBP2, AQP3, ARHGAP45, ARHGEF10, ARHGEF3, ARID5A, ARL4C, ARMCX1, ARPC1B, ASNS, B3GNT8, BCCIP, BCL2L11, BTG2, CACNA1G, CAPN11, CARS1, CASTOR1, CAVIN1, CCDC50, CCDC85B, CCL20, CCR5, CCR6, CD4, CD44, CDH23, CDKN1A, CEBPG, CELSR1, CENPB, CENPQ, CHD7, CHRNG, CHST14, CIBAR1, CIRSR, CLCF1, CNBP, CNOT6, COL11A2, COMTD1, CPD, CPSF2, CROCC, CRYBG3, CSF2, CSRNP1, CTH, CTSW, CUL5, CXCL3, CYB5R3, CYB5R4, CYP11A1, DCLK1, DCPH1, DCXR, DDR1, DDX21, DENND3, DENND4A, DENND4B, DENR, DIP2C, DLD, DOCK6, DPP9, DUSP6, ECM1, ECT2, EHD4, EIF2A, EIF2S2, EIF3B, EIF5A2, EMP1, ENDOG, EPOR, ERC1, ESYT1, EVA1B, EVI5L, EZH2, FAM186B, FAM89A, FBRSL1, FBXO21, FLNB, FLOT1, FLYWCH1, FOSL2, FRAT2, FURIN, FUT4, FUT8, GAB1, GALK1, GALNT3, GALNT6, GFRA1, GGACT, GLCE, GOLIM4, GPD2, GPR146, GPR161, GPR18, GPSM1, GRAMD2B, GRINA, GSE1, GSN, H2AX, H4C11, H4C8, HAT1, HDAC5, HDGFL3, HECW2, HELLS, HERC4, HES6, HIP1R, HIRIP3, HNRNPA2B1, HSPA4L, HSPH1, HUNK, HYCC1, IDH3A, IFIT1, IFITM2, IFITM3, IGFBP4, IL10, IL12RB2, IL17A, IL17F, IL17RA, IL1R1, IL21R, IL4R, IL7R, INPP5B, INSL3, IRF2BPL, IRF8, ITGA7, ITGB7, ITPKB, IVNS1ABP, IZUMO1R, JAG2, JAK3, JUNB, KCNA7, KCNAB2, KCNK10, KHNYN, KREMEN2, LAD1, LAMA5, LAMC3, LAPTM5, LDLRAP1, LGALS3, LLGL1, LPIN1, LRBA, LRP1, LSM5, LTA, LUC7L2, MAP3K11, MAPK14, MARCKSL1, MBNL1, MBTPS2, MCTP2, MEMO1, MKNK2, MSH5, MT-CO1, MXD3, MXRA7, MYLK3, NAP1L1, NARS1, NASP, NDUFB2, NEB, NIBAN1, NLRC3, NME3, NOL11, NPHP3, NR1H2, NR4A1, NUCLEOLIN, NUDCD1, NXT2, OASL, ORC4, PALM, PAQR4, PARD3, PAXBP1, PCBD1, PCNX4, PDE6D, PDE8A, PEAR1, PFKFB2, PFKM, PHLDA3, PHOX2A, PIK3R5, PINX1, PISD, PLCG1, PLD3, PLEC, PLEK, PLEKHG2, PLIN2, PLS3, PLSCR1, POLB, PORCN, POU4F1, POU6F1, PPFIBP1, PPIG, PPM1J, PPP1R12B, PPP4R2, PROSER2, PSMA1, PTGER1, PTPN14, PTPN5, PTPRJ, PVR, PYGL, RAI1, RAP1A, RAP1B, RARA, RBBP8, RBCK1, RGCC, RGS11, RHOQ, RIPOR3, RNF126, RNH1, RPL22L1, RPL36, RPL3L, RPS6KA4, RRM2, RSPH6A, RTN2, RWDD4, SAMD11, SAMHD1, SBNO2, SCYL2, SELL, SEMA4F, SEMA7A, SEPHS1, SFI1, SGO1, SHCBP1, SIPA1L1, SIX5, SLC11A2, SLC19A2, SLC26A2, SLC38A3, SLC7A1, SLC7A3, SMIM24, SMTNL2, SOCS3, SOX5, SPC25, SPCS2, SPRY3, SREBF1, STAC2, STAMBP, SUN2, SYDE2, SYNGAP1, TAB1, TAF1D, TAFA3, TBC1D30, TBPL1, TENM4, TESPA1, TEX11, TFRC, TGM2, THSD4, TIMP1, TJP3, TMC8, TMEM176A, TMEM176B, TMEM248, TNFRSF8, TNIP2, TREML2, TRIP6, TRMT11, TXN2, UAP1L1, UBAP1L, UBXN11, UPP1, USP35, USP38, UTP6, UTY, VLDLR, VMA22, VPS37B, WDFY1, ZC3H8

Column: 41467_2020_20385_MOESM3_ESM.xlsx-Fig_1h-Gamma_DEGs
Genes (500): ABCA1, ABCB9, ABLIM1, ABTB3, ACP6, ACSL3, ACSL6, ACVRL1, ADAM19, ADD1, ADH1A, ADORA2B, AEN, AFF3, AHR, AKAP13, ALCAM, ALDOC, ALPK2, ANGPTL2, ANKRD46, ANXA2, ANXA3, AP3B1, ARAP2, ARHGAP18, ARHGAP4, ARHGAP45, ARHGEF10, ARID5A, ARL4C, ARL5A, ARRB1, ASB2, ASS1, ATP11B, ATP2B4, ATP8B4, AUH, AVPI1, B4GALT1, BASP1, BATF3, BCL2, BCL2L1, BCL2L11, BCL3, BCL6, BEND4, BMAL1, BNIP3, BNIP3L, CACNB3, CADM1, CALCRL, CAMK4, CASP6, CASTOR2, CBLB, CCDC34, CCDC63, CCL20, CCN4, CCNB1IP1, CCNG2, CCR5, CCR6, CCR7, CCR8, CD2, CD226, CD24, CD3G, CD40LG, CD5L, CD80, CD83, CD86, CDKN1B, CDON, CELSR1, CERK, CERT1, CHD7, CHST12, CHST2, CIRSR, CKB, CLDND1, CNDP2, CNP, COL5A3, CORO2A, COX17, CPD, CPOX, CRABP2, CREB3L2, CREM, CRISPLD2, CSF2, CTPS2, CTSW, CXCL3, CXCR4, CXCR5, CYP11A1, CYSLTR1, CYTH1, CYTIP, DAB2IP, DAPL1, DCLK1, DECR1, DGKA, DOT1L, DPP4, DPY19L3, DST, DSTN, DTX3L, DUSP6, EBF1, ECM1, EEIG1, EFEMP2, EGLN3, EGR2, EGR3, EID1, EIF4E3, ELOVL6, EMP1, ENDOD1, ENO3, EPB41, ERMN, ERP44, ETS2, FAH, FAM124B, FAM162A, FAM20A, FAM234A, FAM81A, FASN, FCRL1, FES, FLNB, FLOT1, FLYWCH1, FRMD4B, FRMD6, FURIN, FUT4, FUT8, FYB1, GADD45B, GALC, GALNT12, GALNT3, GAP43, GARIN3, GATM, GBP1, GBP2, GBP3, GBP4, GBP5, GCNT1, GEM, GGTA1, GIMAP4, GIMAP6, GIMAP7, GIMAP8, GJA1, GLA, GLRX, GLUD1, GNG2, GNG5, GNGT2, GPR146, GPR15, GPR18, GPR183, GPRIN3, GRINA, GSAP, GYPC, GZMB, H1-0, H2AC11, HDGFL3, HIPK2, HIVEP1, HIVEP3, HMGN5, HS3ST3B1, HVCN1, HYAL2, ID2, ID3, IER2, IFNAR1, IFNGR2, IFT80, IGFBP4, IGFBP7, IL10, IL10RA, IL10RB, IL12RB1, IL12RB2, IL17A, IL17F, IL17RA, IL1R1, IL1RN, IL2, IL21R, IL22, IL23R, IL24, IL4R, IL6R, IL7R, IL9, INPP5B, IQGAP2, IRAK2, IRF1, IRF6, IRF8, IRS2, ISG15, ITGA3, ITGA7, ITGB3, ITGB7, ITK, JAML, JARID2, KBTBD11, KCNA3, KCTD12, KIF1B, KLHDC1, KLHL24, KRCC1, LACTB, LAG3, LAMC1, LAPTM4B, LDHB, LETM2, LGALS3, LGALS3BP, LGR4, LIF, LIPG, LPAR6, LSP1, LTA, LTB4R, LUM, LY6K, LY6S, LYSMD2, MAF, MAFF, MALT1, MAML2, MAP2K6, MAP3K5, MAP6, MAPK14, MAPKBP1, MARCKSL1, MARVELD1, MAST4, MATK, MBOAT2, MCTP2, MEX3C, MFHAS1, MGST2, MOV10, MPP1, MRPL9, MXD1, MYB, MYH10, NABP1, NDRG2, NDST1, NDUFV3, NEBL, NEK6, NEURL3, NFIL3, NFKBIA, NFKBID, NKG7, NLRC3, NPC2, NRP1, NSD3, NT5DC2, NT5DC3, NT5E, NUCB2, OSBPL3, OSBPL9, OSTF1, P2RY10, PAQR8, PARP14, PARP3, PARP9, PAXBP1, PCGF5, PCTP, PDCD1, PDE1A, PDE4B, PDE6D, PDGFB, PDPN, PDZK1IP1, PEMT, PENK, PERP, PHLDA3, PHLPP1, PIK3R5, PITPNC1, PKP2, PLA1A, PLA2G4F, PLAC8, PLAGL1, PLEK, PLIN2, PLK2, PLK3, PLXNC1, PLXND1, POU2AF1, PPM1J, PPP2R3A, PPP3CB, PPP3CC, PRELID2, PRKCH, PRNP, PTGFRN, PTK2B, PTMS, PTPN2, PTPN5, PTPRF, PTPRJ, PWP2, PYGL, RAB11FIP1, RALA, RAMP1, RAMP3, RASA3, REEP1, RHOQ, RIPK2, RNF125, RNF149, RNF157, RNF19A, RNH1, RORA, RORC, RRAGD, RRAS2, RRP12, RUNX1, S100A10, SAMHD1, SCO1, SDC3, SDC4, SDF4, SELL, SELPLG, SENP1, SERPINB9, SERPINE2, SESN2, SESN3, SESTD1, SFMBT2, SLAMF6, SLAMF7, SLC15A3, SLC25A24, SLC35D2, SLC39A14, SLC39A8, SLC41A1, SLC43A2, SLC4A11, SLC4A7, SLC66A3, SNRNP27, SNX14, SOCS3, SOX4, SPATA13, SPATA6, SPTY2D1, SSH2, ST3GAL1, ST6GAL1, ST8SIA1, ST8SIA4, STAT4, STK39, STON1, STRA6, STX11, SUSD3, SWAP70, SYN1, SYT11, TBC1D4, TBX21, TCN2, TDRKH, TEC, TENT5A, TENT5C, TEX2, TG, TGM2, THEMIS, TIGIT, TIMP1, TIMP2, TIPARP, TJP2, TMEM176A, TMEM176B, TMEM38B, TMEM65, TMEM71, TNF, TNFAIP3, TNFRSF13C, TNFRSF18, TNFRSF25, TNFRSF9, TNFSF14, TNFSF8, TNIP3, TNK2, TOX, TPBG, TRAF1, TREML2, TRIM16, TRMT61A, TRPM6, TSPAN13, TSPAN2, TSPAN6, TTC39C, TXNIP, UBAC2, UBASH3B, UBE2H, UNC13A, UPB1, UPP1, USP18, UST, VAX2, VDR, VPS37B, VPS54, VWA1, VWA5A, WDFY2, WDR47, XPA, YPEL5, ZBP1, ZC3H12D, ZDHHC15, ZDHHC2, ZFAND6, ZMYM3

Column: 41467_2020_20385_MOESM3_ESM.xlsx-Fig_1h-Gamma_Direct
Genes (388): ABCA1, ABCB9, ABLIM1, ACP6, ACSL3, ACSL6, ACVRL1, ADAM19, ADD1, AFF3, AKAP13, ALCAM, ALPK2, ANGPTL2, ANKRD46, ANXA2, AP3B1, ARAP2, ARHGAP18, ARHGAP45, ARHGEF10, ARID5A, ARL4C, ARRB1, ASB2, ATP11B, ATP8B4, AUH, AVPI1, B4GALT1, BASP1, BATF3, BCL2, BCL2L1, BCL2L11, BCL3, BCL6, BEND4, BMAL1, CAMK4, CASP6, CBLB, CCDC63, CCL20, CCNG2, CCR6, CCR7, CCR8, CD2, CD226, CD24, CD3G, CD5L, CD83, CD86, CDKN1B, CDON, CELSR1, CERK, CERT1, CHD7, CHST12, CHST2, CKB, CLDND1, CNDP2, CNP, COL5A3, CPD, CPOX, CREB3L2, CREM, CRISPLD2, CSF2, CTPS2, CTSW, CXCR4, CXCR5, CYP11A1, CYSLTR1, CYTH1, CYTIP, DAPL1, DCLK1, DECR1, DGKA, DOT1L, DPP4, DPY19L3, DTX3L, DUSP6, EBF1, EEIG1, EFEMP2, EGLN3, EGR2, EGR3, EID1, EIF4E3, ELOVL6, EMP1, ENO3, EPB41, ERP44, ETS2, FAH, FAM124B, FAM162A, FAM20A, FAM234A, FAM81A, FASN, FCRL1, FES, FLNB, FLOT1, FLYWCH1, FRMD4B, FRMD6, FURIN, FUT4, FUT8, FYB1, GADD45B, GALC, GALNT12, GALNT3, GAP43, GARIN3, GBP3, GBP4, GBP5, GCNT1, GEM, GIMAP4, GIMAP7, GIMAP8, GLA, GLRX, GLUD1, GNG2, GNG5, GPR146, GPR15, GPR18, GPR183, GPRIN3, GSAP, GYPC, GZMB, H1-0, H2AC11, HIPK2, HIVEP1, HIVEP3, HVCN1, HYAL2, ID2, IER2, IFNAR1, IFNGR2, IFT80, IGFBP4, IGFBP7, IL10, IL10RA, IL10RB, IL12RB1, IL12RB2, IL17A, IL17F, IL17RA, IL1R1, IL1RN, IL2, IL21R, IL22, IL23R, IL24, IL4R, IL6R, IL7R, IL9, INPP5B, IQGAP2, IRAK2, IRF1, IRF6, IRF8, IRS2, ITGA3, ITGB3, ITGB7, ITK, JAML, JARID2, KBTBD11, KCNA3, KCTD12, KIF1B, LACTB, LAG3, LAMC1, LETM2, LGALS3BP, LGR4, LIF, LIPG, LSP1, LTA, LTB4R, LY6S, LYSMD2, MAF, MAFF, MALT1, MAML2, MAP2K6, MAP3K5, MAP6, MAPK14, MAPKBP1, MAST4, MCTP2, MFHAS1, MOV10, MYB, NABP1, NDRG2, NDST1, NDUFV3, NEBL, NEK6, NFIL3, NFKBIA, NFKBID, NLRC3, NPC2, NRP1, NSD3, NT5DC2, NT5DC3, NT5E, OSBPL3, OSBPL9, OSTF1, PAQR8, PARP14, PARP3, PARP9, PAXBP1, PCGF5, PDCD1, PDE1A, PDE4B, PDE6D, PDGFB, PDPN, PEMT, PERP, PHLPP1, PIK3R5, PITPNC1, PLA1A, PLEK, PLIN2, PLK3, PLXNC1, PLXND1, POU2AF1, PPP2R3A, PPP3CB, PPP3CC, PRKCH, PRNP, PTGFRN, PTK2B, PTMS, PTPN2, PTPN5, PTPRJ, RAB11FIP1, RALA, RAMP1, RASA3, RHOQ, RIPK2, RNF125, RNF149, RNF157, RNH1, RORA, RORC, RRAGD, RRAS2, RRP12, RUNX1, S100A10, SCO1, SDC3, SDC4, SDF4, SELL, SELPLG, SENP1, SERPINB9, SERPINE2, SESN2, SESN3, SESTD1, SFMBT2, SLAMF6, SLAMF7, SLC15A3, SLC25A24, SLC39A14, SLC39A8, SLC41A1, SLC43A2, SLC4A11, SLC4A7, SNX14, SOCS3, SPATA13, SPATA6, SPTY2D1, SSH2, ST3GAL1, ST6GAL1, ST8SIA1, ST8SIA4, STAT4, STK39, STX11, SUSD3, SWAP70, TBX21, TCN2, TDRKH, TEC, TENT5C, TEX2, TG, TGM2, TIGIT, TIMP2, TIPARP, TJP2, TMEM176A, TMEM176B, TMEM65, TMEM71, TNF, TNFAIP3, TNFRSF18, TNFRSF25, TNFRSF9, TNFSF14, TNIP3, TNK2, TOX, TRAF1, TREML2, TRIM16, TRMT61A, TRPM6, TSPAN13, TSPAN2, TTC39C, TXNIP, UBAC2, UBASH3B, UBE2H, UNC13A, UPB1, UPP1, UST, VAX2, VDR, VPS37B, VWA1, WDFY2, WDR47, XPA, YPEL5, ZBP1, ZC3H12D, ZDHHC2

Column: 41467_2020_20385_MOESM3_ESM.xlsx-Fig_1h-Gamma_Indirect
Genes (112): ABTB3, ADH1A, ADORA2B, AEN, AHR, ALDOC, ANXA3, ARHGAP4, ARL5A, ASS1, ATP2B4, BNIP3, BNIP3L, CACNB3, CADM1, CALCRL, CASTOR2, CCDC34, CCN4, CCNB1IP1, CCR5, CD40LG, CD80, CIRSR, CORO2A, COX17, CRABP2, CXCL3, DAB2IP, DST, DSTN, ECM1, ENDOD1, ERMN, GATM, GBP1, GBP2, GGTA1, GIMAP6, GJA1, GNGT2, GRINA, HDGFL3, HMGN5, HS3ST3B1, ID3, ISG15, ITGA7, KLHDC1, KLHL24, KRCC1, LAPTM4B, LDHB, LGALS3, LPAR6, LUM, LY6K, MARCKSL1, MARVELD1, MATK, MBOAT2, MEX3C, MGST2, MPP1, MRPL9, MXD1, MYH10, NEURL3, NKG7, NUCB2, P2RY10, PCTP, PDZK1IP1, PENK, PHLDA3, PKP2, PLA2G4F, PLAC8, PLAGL1, PLK2, PPM1J, PRELID2, PTPRF, PWP2, PYGL, RAMP3, REEP1, RNF19A, SAMHD1, SLC35D2, SLC66A3, SNRNP27, SOX4, STON1, STRA6, SYN1, SYT11, TBC1D4, TENT5A, THEMIS, TIMP1, TMEM38B, TNFRSF13C, TNFSF8, TPBG, TSPAN6, USP18, VPS54, VWA5A, ZDHHC15, ZFAND6, ZMYM3

Column: 41467_2020_20385_MOESM3_ESM.xlsx-Fig_1h-Alpha_Direct
Genes (85): ABHD17C, ABTB1, ALDH2, ANKRD46, ARHGEF3, ARL4C, CCDC50, CDH23, CDKN1A, CHD7, CHST14, CIBAR1, CLCF1, CNBP, CRYBG3, CSRNP1, CUL5, DCLK1, DENND3, DPP9, DUSP6, EMP1, ERC1, EZH2, FAM89A, FBXO21, FOSL2, FURIN, FUT8, GFRA1, GOLIM4, GPD2, GPR161, GRAMD2B, GSE1, HERC4, HES6, HIP1R, HSPA4L, HUNK, IDH3A, IL17RA, IL1R1, INPP5B, IRF2BPL, IVNS1ABP, KCNA7, KCNK10, LAMA5, LDLRAP1, LGALS3, LLGL1, LRP1, MBNL1, MEMO1, NAP1L1, NASP, NDUFB2, NEB, NIBAN1, NPHP3, NR4A1, PARD3, PDE8A, PLCG1, PLEC, PLSCR1, PPFIBP1, PROSER2, PSMA1, PTPRJ, PVR, PYGL, RAI1, RAP1A, RAP1B, RBBP8, RHOQ, SEMA4F, SIPA1L1, SLC11A2, SOX5, SYDE2, TGM2, USP38

Column: 41467_2020_20385_MOESM3_ESM.xlsx-Fig_1h-Alpha_Indirect
Genes (264): ABCB9, ABHD12, ABHD16A, ABHD8, ACTR2, ADSS1, ALPK2, ANP32E, ANXA11, AOC1, AP5B1, APOE, APPBP2, AQP3, ARHGAP45, ARHGEF10, ARID5A, ARMCX1, ARPC1B, ASNS, B3GNT8, BCCIP, BCL2L11, BTG2, CACNA1G, CAPN11, CARS1, CASTOR1, CAVIN1, CCDC85B, CCL20, CCR5, CCR6, CD4, CD44, CEBPG, CELSR1, CENPB, CENPQ, CHRNG, CIRSR, CNOT6, COL11A2, COMTD1, CPD, CPSF2, CROCC, CSF2, CTH, CTSW, CXCL3, CYB5R3, CYB5R4, CYP11A1, DCPH1, DCXR, DDR1, DDX21, DENND4A, DENND4B, DENR, DIP2C, DLD, DOCK6, ECM1, ECT2, EHD4, EIF2A, EIF2S2, EIF3B, EIF5A2, ENDOG, EPOR, ESYT1, EVA1B, EVI5L, FAM186B, FBRSL1, FLNB, FLOT1, FLYWCH1, FRAT2, FUT4, GAB1, GALK1, GALNT3, GALNT6, GGACT, GLCE, GPR146, GPR18, GPSM1, GRINA, GSN, H2AX, H4C11, H4C8, HAT1, HDAC5, HDGFL3, HECW2, HELLS, HIRIP3, HNRNPA2B1, HSPH1, HYCC1, IFIT1, IFITM2, IFITM3, IGFBP4, IL10, IL12RB2, IL17A, IL17F, IL21R, IL4R, IL7R, INSL3, IRF8, ITGA7, ITGB7, ITPKB, IZUMO1R, JAG2, JAK3, JUNB, KCNAB2, KHNYN, KREMEN2, LAD1, LAMC3, LAPTM5, LPIN1, LRBA, LSM5, LTA, LUC7L2, MAP3K11, MAPK14, MARCKSL1, MBTPS2, MCTP2, MKNK2, MSH5, MT-CO1, MXD3, MXRA7, MYLK3, NARS1, NLRC3, NME3, NOL11, NR1H2, NUCLEOLIN, NUDCD1, NXT2, OASL, ORC4, PALM, PAQR4, PAXBP1, PCBD1, PCNX4, PDE6D, PEAR1, PFKFB2, PFKM, PHLDA3, PHOX2A, PIK3R5, PINX1, PISD, PLD3, PLEK, PLEKHG2, PLIN2, PLS3, POLB, PORCN, POU4F1, POU6F1, PPIG, PPM1J, PPP1R12B, PPP4R2, PTGER1, PTPN14, PTPN5, RARA, RBCK1, RGCC, RGS11, RIPOR3, RNF126, RNH1, RPL22L1, RPL36, RPL3L, RPS6KA4, RRM2, RSPH6A, RTN2, RWDD4, SAMD11, SAMHD1, SBNO2, SCYL2, SELL, SEMA7A, SEPHS1, SFI1, SGO1, SHCBP1, SIX5, SLC19A2, SLC26A2, SLC38A3, SLC7A1, SLC7A3, SMIM24, SMTNL2, SOCS3, SPC25, SPCS2, SPRY3, SREBF1, STAC2, STAMBP, SUN2, SYNGAP1, TAB1, TAF1D, TAFA3, TBC1D30, TBPL1, TENM4, TESPA1, TEX11, TFRC, THSD4, TIMP1, TJP3, TMC8, TMEM176A, TMEM176B, TMEM248, TNFRSF8, TNIP2, TREML2, TRIP6, TRMT11, TXN2, UAP1L1, UBAP1L, UBXN11, UPP1, USP35, UTP6, UTY, VLDLR, VMA22, VPS37B, WDFY1, ZC3H8

Column: 41467_2020_20385_MOESM3_ESM.xlsx-Fig_1h-Alpha_Gamma_Direct_Shared
Genes (14): ANKRD46, ARL4C, CHD7, DCLK1, DUSP6, EMP1, FURIN, FUT8, IL17RA, IL1R1, INPP5B, PTPRJ, RHOQ, TGM2

Column: 41467_2020_20385_MOESM3_ESM.xlsx-Fig_1h-Alpha_Only_Direct
Genes (71): ABHD17C, ABTB1, ALDH2, ARHGEF3, CCDC50, CDH23, CDKN1A, CHST14, CIBAR1, CLCF1, CNBP, CRYBG3, CSRNP1, CUL5, DENND3, DPP9, ERC1, EZH2, FAM89A, FBXO21, FOSL2, GFRA1, GOLIM4, GPD2, GPR161, GRAMD2B, GSE1, HERC4, HES6, HIP1R, HSPA4L, HUNK, IDH3A, IRF2BPL, IVNS1ABP, KCNA7, KCNK10, LAMA5, LDLRAP1, LGALS3, LLGL1, LRP1, MBNL1, MEMO1, NAP1L1, NASP, NDUFB2, NEB, NIBAN1, NPHP3, NR4A1, PARD3, PDE8A, PLCG1, PLEC, PLSCR1, PPFIBP1, PROSER2, PSMA1, PVR, PYGL, RAI1, RAP1A, RAP1B, RBBP8, SEMA4F, SIPA1L1, SLC11A2, SOX5, SYDE2, USP38

Column: 41467_2020_20385_MOESM3_ESM.xlsx-Fig_8f-Th17; 41467_2020_20385_MOESM3_ESM.xlsx-Fig_8f-Unnamed_5; 41467_2020_20385_MOESM3_ESM.xlsx-Fig_8f-Th17_1; 41467_2020_20385_MOESM3_ESM.xlsx-Fig_8f-Unnamed_19
Genes (49): ABCB1, AHR, CASP1, CCL20, CCL5, CCR4, CCR6, CCR7, CSF2, CTLA4, CTSH, CXCR3, FOXP3, GATA3, GZMB, ICOS, IFNG, IL12RB1, IL12RB2, IL13, IL17A, IL17F, IL17RE, IL1RN, IL2, IL21, IL22, IL23R, IL26, IL2RA, IL4, IL5, IL6ST, IL7R, IL9, ITGA4, ITGB7, KLRB1, MAF, NR1D1, PTPN13, RORA, RORC, SOCS3, STAT4, TBX21, TGFB1, TNF, TNFRSF9
